Gene lists read by software from the paper's tables and supplementary files (Rummagene). Names were converted to human gene symbols, whatever the organism studied; row order is not kept.

Genes (859): A2M, ABCA9, ABCC9, ABI2, ABL1, ABLIM2, ACADVL, ACSS3, ACTA2, ACTN1, ACTN4, ADAM12, ADAM9, ADAMTS1, ADAMTS10, ADAMTS12, ADAMTS14, ADAMTS2, ADAMTS4, ADAMTS9, ADAMTSL3, ADAP2, ADARB1, ADCY3, ADCY6, ADCY9, ADGRA2, ADGRD1, ADGRF5, ADGRL2, ADRA1B, AEBP2, AFAP1, AFAP1L2, AFF4, AGAP1, AIG1, AKAP12, AKAP8L, AKT3, AMOTL1, ANGPT1, ANGPT2, ANGPTL4, ANKLE2, ANKRD10, ANKRD33B, ANO6, ANPEP, ANTXR1, ANXA6, AOPEP, AP2A1, APBB2, APOLD1, APP, ARFGAP3, ARHGAP10, ARHGAP17, ARHGAP24, ARHGAP26, ARHGAP29, ARHGAP42, ARHGAP44, ARHGAP5, ARHGAP6, ARHGEF11, ARHGEF12, ARHGEF17, ARHGEF7, ARID5B, ARMC9, ASAP1, ASAP2, ATF3, ATP10A, ATP10D, ATP1A2, ATP2A2, ATP8B1, ATXN2, AUTS2, AVEN, AXL, B3GNT2, BACE2, BACH1, BAZ2B, BBS9, BCAR1, BCAS3, BCL6, BGN, BICC1, BMP1, BMPR1A, BMPR2, BTBD9, C1R, C1S, C1orf54, C2CD2, CACNA1C, CACNA1H, CACNA2D1, CACNB2, CADPS2, CALCOCO2, CALCRL, CALD1, CALU, CAMK2D, CAMSAP2, CAV1, CAV2, CAVIN1, CBL, CBR4, CC2D2A, CC2D2B, CCDC102B, CCDC3, CCDC50, CCN1, CCN2, CCNL2, CD302, CD36, CDC42BPA, CDC42BPB, CDH11, CDH13, CDH6, CDK14, CDK8, CDKL1, CDKL5, CECR2, CENPP, CEP112, CEP89, CERS6, CFH, CHD9, CHN1, CHST15, CHSY1, CHSY3, CLIC4, CLIP2, CLMN, CLOCK, CLTCL1, CNN3, CNNM2, CNOT12, CNTLN, CNTN4, CNTN6, COBLL1, COL14A1, COL18A1, COL1A1, COL1A2, COL24A1, COL27A1, COL3A1, COL4A1, COL4A2, COL5A1, COL5A2, COL5A3, COL6A1, COL6A2, COL6A3, COL7A1, CORO2B, CPE, CPED1, CPM, CPT1A, CREB3L2, CRIM1, CRISPLD2, CRMP1, CRTC3, CRYBG3, CSNK1E, CSPG4, CSRNP3, CTBP2, CTDSPL, CTNNA1, CTNND1, CTTN, CUEDC1, CUX1, CYFIP1, CYP7B1, CYTH3, DAAM2, DAB2IP, DAPK3, DCBLD1, DCBLD2, DCLK2, DCN, DDAH1, DDR2, DENND2A, DENND2B, DENND3, DENND5A, DGKB, DGKH, DIAPH2, DKK3, DLC1, DLG1, DLGAP4, DMD, DMPK, DNMBP, DOCK1, DOCK6, DST, DSTN, DYNC1I1, DYNC2I1, DZIP1L, EBF1, EBF2, ECE1, ECM2, EDIL3, EDNRA, EFHC1, EFHD1, EGFLAM, EGFR, EMP2, ENAH, ENG, ENPEP, ENTPD1, EPAS1, EPB41L2, EPB41L4A, EPHA3, EPS8, ERC1, ETV6, EVI5, F3, FAM110B, FAM114A1, FAM13A, FAM13C, FAM162B, FAM171A1, FAM241A, FAM78B, FAM91A1, FANCC, FARP1, FARP2, FAT1, FBLIM1, FBLN1, FBN1, FBXL7, FBXO32, FER, FERMT2, FGD4, FGF1, FHL1, FHL2, FHL5, FILIP1, FILIP1L, FKBP10, FLNA, FLNB, FLVCR2, FN1, FNBP1L, FNDC3B, FOXO3, FOXP1, FRMD3, FRMD4A, FRMD6, FRY, FSTL1, FXYD6, GABBR1, GALNT18, GATAD2A, GBE1, GBP1, GEM, GFPT1, GGT5, GHR, GJC1, GLI3, GLS, GNAI1, GNB1, GNG12, GP1BB, GPC6, GPR173, GPR176, GRAMD2B, GRK5, GRM8, GUCY1A1, GUCY1A2, GUCY1B1, HDAC5, HDAC7, HECW2, HEG1, HES4, HEY2, HEYL, HIF1A, HIF3A, HIP1, HIPK2, HSDL2, HYCC1, IFI44, IFI44L, IFT140, IFT43, IFT81, IGF1R, IGFBP2, IGFBP4, IGFBP7, IL1R1, IL34, IL4R, ILK, IMMP2L, INPP4B, INPP5A, INSYN2A, INVS, IRAG1, ITGA1, ITGA10, ITGA11, ITGA7, ITGAV, ITGB1, ITGB5, ITPR1, ITSN1, JADE1, JAG1, JMJD1C, KALRN, KANK2, KANSL1L, KCNE4, KCNQ3, KCNT2, KIAA0040, KIAA1217, KIF13A, KIF26B, KIRREL1, KITLG, KLF6, KLF7, KLF9, KLHL23, KLHL29, KPNA5, LAMA2, LAMA4, LAMB1, LAMB2, LAMC1, LAMC3, LARGE1, LASP1, LATS2, LDB2, LDLRAD3, LHFPL2, LHFPL6, LIMA1, LIMS1, LIN7A, LMNA, LMOD1, LOXL2, LPP, LRCH2, LRIG1, LURAP1L, LZTS1, MAGI1, MAGI3, MAML2, MAML3, MAP1B, MAP2, MAP3K20, MAP3K8, MAP4, MAP4K3, MAP4K4, MAPK10, MARK1, MAST2, MAST4, MBD5, MCAM, MCU, MED13L, MEF2C, MEF2D, MEIS3, MFGE8, MGLL, MGP, MICAL2, MICALL2, MICU3, MIPOL1, MLLT3, MMP16, MNAT1, MOB1B, MOB3B, MOCS1, MPDZ, MPRIP, MRC2, MRTFA, MRTFB, MSRB3, MTCL2, MTHFD1L, MTUS1, MYH9, MYL6, MYL9, MYLK, MYO10, MYO1B, MYO1C, MYO1D, MYO1E, MYO6, MYO9A, MYOF, MYOM1, NAB1, NAP1L1, NAV2, NBEAL1, NBPF26, NCKAP1, NCKAP5, NCOA3, NDRG2, NDUFS1, NECTIN2, NEDD4, NEDD9, NES, NEURL1B, NEXN, NF1, NFASC, NFATC4, NFIA, NFIB, NHS, NHSL2, NIBAN2, NID1, NID2, NINL, NIPAL2, NMD3, NNMT, NOSTRIN, NOTCH3, NPAS2, NPHP3, NR2F1, NR2F2, NR4A1, NR6A1, NREP, NRIP1, NRP1, NRXN3, NUAK1, NUDT4, NUMB, NXN, OAF, ODF2L, OLFML2B, OPA3, OSBPL10, OSBPL5, OSBPL9, OSMR, P3H2, P4HA3, PACSIN2, PAG1, PALD1, PALLD, PALM2AKAP2, PAPSS2, PARD3, PARD3B, PARM1, PARVA, PAWR, PBX1, PCBP3, PCCA, PCED1A, PCOLCE, PCSK5, PDE10A, PDE1A, PDE1C, PDE3A, PDE4D, PDE5A, PDE7B, PDE8A, PDE8B, PDE9A, PDGFA, PDGFRB, PDIA5, PDLIM1, PDLIM5, PDLIM7, PDZD2, PEAK1, PEAR1, PELI2, PER1, PHC2, PHLDA1, PHLDB1, PHLDB2, PICALM, PIEZO2, PIK3CA, PITPNB, PKD2, PKIG, PLA2R1, PLCB4, PLCE1, PLCL1, PLEKHA5, PLEKHA8, PLEKHG1, PLEKHG2, PLOD1, PLPP1, PLS3, PLSCR4, PLXDC1, PLXNB2, PLXND1, PMEPA1, PML, POU6F2, PPARG, PPFIBP1, PPM1L, PPME1, PPP1R12A, PPP1R12B, PPP1R12C, PRICKLE2, PRKAR1A, PRKD1, PRKD3, PRKG1, PRR16, PRRX1, PRSS23, PTBP2, PTEN, PTH1R, PTK2, PTMS, PTP4A3, PTPN12, PTPN14, PTPN21, PTPN9, PTPRA, PTPRG, PTPRK, PTPRM, PTPRS, PUM1, PXDN, PXDNL, RABGAP1, RAI14, RAP2A, RAPGEF2, RAPGEF4, RAPGEF5, RAPH1, RARB, RASAL2, RBFOX2, RBM20, RBMS1, RBMS2, RBMS3, RBPMS, RCAN2, RECK, REEP3, RERG, RFTN1, RFTN2, RGS5, RHOBTB3, RHOJ, RHOQ, RIMKLB, RIPOR3, RNF152, RNF180, RNF217, RNF24, ROBO1, ROCK2, RORA, RRBP1, RSU1, RUFY3, RUNX1T1, RUSC2, RYK, S1PR3, SASH1, SAV1, SBF2, SCFD1, SCMH1, SDC2, SEC24D, SEC31A, SEC63, SEMA5A, SEPTIN10, SEPTIN11, SEPTIN4, SERPINE1, SERPING1, SERPINH1, SETBP1, SETD5, SGIP1, SGPL1, SH2B3, SH2D3C, SH3RF1, SH3RF3, SHLD2, SIK2, SLAIN2, SLC12A2, SLC12A7, SLC19A1, SLC20A2, SLC25A24, SLC25A25, SLC25A43, SLC2A3, SLC2A9, SLC30A10, SLC35D4, SLC38A11, SLC38A2, SLC44A2, SLC6A1, SLC8A1, SLCO3A1, SLIT3, SLMAP, SMAD5, SMARCA1, SMARCD3, SMC6, SMG6, SMOC2, SMTN, SMURF1, SNRK, SOBP, SORBS2, SORBS3, SORT1, SOS2, SOX13, SOX4, SOX5, SPACA6, SPARC, SPARCL1, SPATS2L, SPC25, SPECC1, SPECC1L, SPRED1, SPRED2, SPRY1, SPRY4, SPTBN1, SRGAP1, SSBP2, SSBP3, SSH1, ST3GAL2, STAMBPL1, STARD13, STARD8, STARD9, STAT3, STAT6, STEAP4, STK3, STK38L, STK39, STOM, STX18, STXBP4, SVEP1, SVIL, SWAP70, SYNPO2, SYTL2, TACC1, TAGLN, TANC1, TBC1D12, TBC1D4, TBX15, TBX18, TBX2, TCF12, TCF4, TCF7L1, TCF7L2, TEAD1, TEAD3, TENT5A, TFPI, TGFBI, THBS1, THSD7B, THY1, TIMP1, TIMP3, TJP1, TLE1, TLN1, TMEM108, TMEM184B, TMEM263, TMOD3, TMTC1, TNS1, TNS2, TNS3, TOM1L1, TPM1, TPM2, TPM4, TRAK1, TRAM2, TRIB2, TRIM13, TRIO, TRPC1, TRPC4, TRPC6, TSPAN9, TTC19, TTC28, TTLL5, TUBB6, TUSC3, UACA, UBA2, UBE2E1, UBE2E2, UBE2E3, UGCG, UGGT2, UNC13B, UNC5C, USP12, USP13, USP53, USP6NL, UST, UTRN, VASP, VAV2, VCL, VGLL3, VIM, VMP1, VSTM4, WARS2, WDFY3, WDR41, WIPI1, WLS, WTIP, WWC2, WWTR1, XAF1, YAP1, ZBTB16, ZBTB20, ZBTB38, ZBTB46, ZCCHC14, ZEB1, ZEB2, ZFAND3, ZFHX3, ZFPM2, ZIC1, ZIC4, ZMYM4, ZNF423, ZNF532, ZNF586, ZNF618, ZNF69
Column: 401_2024_2694_MOESM13_ESM.xlsx-GSVA_gene_signatures-Biermann_J_et_al_5

Genes (246): A2M, ACTB, ACTG1, ADAM28, ADORA3, AIF1, ALOX5AP, ANXA5, APOC2, ARHGDIB, ARPC2, ARPC3, ATF4, ATP1B3, ATP5F1B, ATP5F1E, ATP6V0E1, ATP6V1B2, B2M, B3GNT5, B4GALT1, BCL2A1, BHLHE41, C3, C3AR1, C5AR1, CALM2, CAP1, CCL2, CCL3, CCL3L1, CCL3L3, CCL4, CCL4L2, CCNH, CD53, CD63, CD74, CD83, CDKN1A, CDV3, CH25H, CLEC7A, COX7B, COX7C, CREG1, CREM, CSF1R, CTSB, CTSL, CX3CR1, CXCL16, CXCL8, CXCR4, CYBB, CYFIP1, DAZAP2, DBI, DDX17, DDX3X, DDX5, DHRS7, DHRS9, DNAJA1, DNAJB1, DUSP1, DUSP6, EEF1A1, EGR1, EGR2, EIF1, EIF4A1, EIF4A2, EIF4A3, EIF4G2, ELF1, ELL2, EPB41L2, FCER1G, FCGR2A, FCGR3A, FKBP5, FOS, FPR1, FTH1, FTL, GABARAP, GABARAPL2, GAPDH, GLUL, GNA13, GNAS, GPR183, GPR34, H2AZ1, H3-3B, HAVCR2, HERPUD1, HIF1A, HLA-DRA, HLA-DRB1, HNRNPA1, HNRNPA2B1, HNRNPU, HSP90AA1, HSP90AB1, HSP90B1, HSPA5, HSPA8, HSPD1, HSPH1, HTRA1, ID2, IDI1, IFNGR1, IL13RA1, IL1A, IL1B, IL6ST, ITM2B, KCTD12, KLF6, LAPTM5, LCP1, LGMN, LHFPL2, LPCAT2, LY86, LYVE1, MAT2A, MCL1, MRFAP1, MS4A7, MSR1, MYL12A, MYL12B, MYL6, NACA, NCOA4, NFKBIA, NOL7, NPC2, NPM1, NR4A2, NR4A3, NUCLEOLIN, OGFRL1, OLR1, OTUD1, P2RY12, P2RY13, PABPC1, PDK4, PFDN5, PICALM, PLAUR, PLEK, PLXDC2, PSAP, PTMA, PTPRC, RAB1A, RACK1, RANBP2, RAP1A, REL, RGS1, RGS10, RGS2, RHOA, RHOB, RNASE1, RNASE6, RNASET2, RPL11, RPL14, RPL15, RPL19, RPL23, RPL24, RPL26, RPL27, RPL30, RPL31, RPL34, RPL35A, RPL36AL, RPL37, RPL37A, RPL38, RPL39, RPL41, RPL5, RPLP2, RPS11, RPS12, RPS13, RPS14, RPS15A, RPS16, RPS20, RPS24, RPS25, RPS29, RPS4X, RPS6, RPS8, RTN4, S100A11, SAMSN1, SAT1, SDCBP, SELENOK, SF3B1, SGK1, SLC1A3, SLC25A3, SMAP2, SORL1, SPP1, SRGAP2, SRGAP2B, SRGN, SRSF2, SRSF5, ST6GAL1, TLR2, TMBIM6, TMSB10, TMSB4X, TPM3, TPM4, TPT1, TRIB1, TUBA1B, TYROBP, UBB, UBC, UQCRH, VMP1, VSIG4, WSB1, YWHAE, YWHAZ, ZFP36, ZNF207
Column: 401_2024_2694_MOESM13_ESM.xlsx-GSVA_gene_signatures-Biermann_J_et_al_6

Genes (252): ACTB, ACTG1, AKT3, ANKRD40, ANLN, ANP32B, ANXA5, APOD, APP, ARHGAP21, ATG3, ATP1B1, ATP5F1B, ATP5F1E, ATP5ME, ATP5MJ, ATP5MK, ATP5PF, B2M, BCAS1, BEX1, BEX2, BEX3, BTF3, BTG2, CALM1, CALM2, CAMK2N1, CANX, CAPN3, CCL2, CCL3, CCL4, CCL4L2, CCNI, CD63, CD74, CD9, CLDND1, CMC2, CNDP1, CNP, COPS9, COX6A1, COX6B1, COX6C, COX7B, COX7C, CRYAB, CSDE1, CSRP1, DAAM2, DAD1, DAZAP2, DBI, DBNDD2, DDX17, DDX5, DNAJA1, DNAJB1, DPYSL2, DST, DYNC1LI2, DYNLL1, EDIL3, EEF1A1, EGR1, EID1, EIF1, EIF4A2, EIF4G2, ENPP2, ERMN, EVI2A, FAU, FEZ1, FGF1, FMNL2, FOS, FOSB, FTH1, FTL, GABARAP, GABARAPL2, GAPDH, GLUL, GNAS, GOLGA7, GPM6A, GPM6B, GPRC5B, H3-3B, HEPN1, HINT1, HIPK2, HNRNPA1, HNRNPA2B1, HNRNPDL, HNRNPH3, HSD17B4, HSP90AA1, HSP90AB1, HSP90B1, HSPA8, HSPE1, HTRA1, IDI1, IL1B, ITM2B, KIF5B, LAMP2, LAMTOR5, LDHB, LPAR1, MAL, MAP1B, MAP4, MAP4K4, MARCKSL1, MAT2A, MBP, MOBP, MRFAP1, MTURN, MYL6, NACA, NDRG1, NDRG2, NDUFB2, NDUFB9, NEDD8, NOL7, NUCLEOLIN, OMG, OPALIN, PAIP2B, PAQR6, PCDH9, PEA15, PEBP1, PFDN5, PIP4K2A, PKP4, PLEKHB1, PLLP, PLP1, PMP22, PPA1, PPIA, PRDX1, PTMA, PTN, PTP4A2, PTPRZ1, QDPR, RAB7A, RAC1, RAP1A, RBX1, RGCC, RHOA, RHOU, RNASE1, RPL11, RPL15, RPL19, RPL23, RPL24, RPL26, RPL27, RPL30, RPL31, RPL34, RPL35A, RPL36AL, RPL37, RPL37A, RPL38, RPL39, RPL4, RPL41, RPL5, RPLP2, RPS11, RPS12, RPS13, RPS14, RPS15A, RPS16, RPS17, RPS20, RPS24, RPS25, RPS29, RPS3A, RPS4X, RPS6, RPS8, RPSA2, RTN3, RTN4, S100B, SAP18, SARAF, SAT1, SCARB2, SCD, SCD5, SCRG1, SELENOK, SELENOP, SERINC1, SET, SGK1, SH3GL3, SHTN1, SLAIN1, SLC1A2, SLC38A2, SLCO1A2, SOD1, SPARCL1, SPP1, SPTBN1, SRGN, SRP14, STMN1, TCEAL4, TF, TJP1, TMBIM6, TMEFF2, TMEM144, TMEM258, TMSB4X, TOMM7, TP53INP2, TPT1, TRIM2, TTLL7, TUBA1A, TUBA1B, UBB, UBC, UBL5, UQCRH, VAMP3, WNK1, YWHAE, YWHAQ, YWHAZ, ZEB2
Column: 401_2024_2694_MOESM13_ESM.xlsx-GSVA_gene_signatures-Biermann_J_et_al_7

Genes (262): ACTB, ACTG1, ALDOC, APLP2, APOD, APP, ARL6IP1, ASPH, ATP1A1, ATP1B1, ATP5F1A, ATP5F1B, ATP5F1C, ATP5F1E, ATP5IF1, ATP5ME, ATP5MF, ATP5MG, ATP5MJ, ATP5MK, ATP5PD, ATP5PF, ATP5PO, ATP6V1B2, ATP6V1E1, BASP1, BEX1, BEX2, BEX3, BEX4, BEX5, BLCAP, BTF3, CALM1, CALM2, CAMK2N1, CANX, CCK, CCL4, CCNI, CHN1, CNR1, CNTN1, COPS9, COX5A, COX6A1, COX6B1, COX6C, COX7A2, COX7B, COX7C, COXFA4, CPE, CRYAB, CSDE1, CSTF3, CXCL14, DDX17, DDX5, DKK3, DNAJA1, DNAJB1, DNER, DPYSL2, DSTN, DYNLL1, EEF1A1, EGR1, EID1, EIF1, EIF4A2, EIF4G2, ENO2, ESD, FHL1, FOS, FTH1, FXYD6, GABARAP, GABARAPL1, GABARAPL2, GABRA1, GABRB2, GABRG2, GAD1, GAD2, GAPDH, GLUL, GNAS, GNG3, GPM6A, GPM6B, GRIA2, H2AZ1, HACD3, HINT1, HNRNPA1, HNRNPA2B1, HSP90AA1, HSP90AB1, HSP90B1, HSPA8, HSPD1, IDS, INPP5F, ISCU, ITM2B, KIT, KLC1, LAMTOR5, LDHA, LDHB, MAP1B, MAP1LC3B, MAP2, MAT2A, MATR3, MDH1, MLLT11, MORF4L2, MRFAP1, MRPS21, MYL12B, MYL6, NACA, NAP1L3, NAP1L5, NDRG4, NDUFA1, NDUFA12, NDUFAB1, NDUFB2, NDUFB5, NDUFB8, NDUFB9, NDUFS5, NEDD8, NGRN, NOL7, NREP, NSF, NTRK2, NUCLEOLIN, OLFM1, PAIP2, PARK7, PCP4L1, PEBP1, PEG3, PFDN5, PGAM1, PHYHIPL, PJA2, PNMA2, PNMA8A, PPA1, PPIA, PRDX1, PREPL, PRKACB, PRNP, PTMA, RAB3C, RAB6A, RAN, RBX1, REEP5, RGS2, RHOA, RPL11, RPL15, RPL23, RPL24, RPL26, RPL27, RPL30, RPL31, RPL35A, RPL36AL, RPL37A, RPL38, RPL41, RPL5, RPS11, RPS12, RPS13, RPS14, RPS15A, RPS16, RPS20, RPS24, RPS25, RPS29, RPS4X, RPS4Y1, RPS6, RPS8, RTN1, RTN3, RTN4, SARAF, SAT1, SCG2, SCG3, SCG5, SEC61G, SERINC1, SERINC3, SERPINI1, SKP1, SLC1A2, SLC1A3, SLC25A3, SLC25A5, SLC6A1, SNAP25, SNU13, SOD1, SPARCL1, SPOCK1, SRP14, SRP9, SRSF2, SST, STMN1, STMN2, STXBP1, SYNPR, SYT1, SYT11, TAC3, TAF9, TCEAL2, TCEAL4, TERF2IP, TIMP2, TMEFF2, TMEM14A, TMSB10, TMSB4X, TOMM7, TPT1, TSPAN7, TUBA1A, TUBA1B, UBB, UBC, UBL5, UCHL1, UQCRC2, UQCRH, UQCRHL, VDAC1, VDAC3, VIP, VSNL1, YWHAB, YWHAE, YWHAG, YWHAH, YWHAQ, YWHAZ
Column: 401_2024_2694_MOESM13_ESM.xlsx-GSVA_gene_signatures-Biermann_J_et_al_8

Genes (250): ACAA2, ACTB, ACTG1, ADD3, ADGRV1, AGT, AHCYL1, ALDH2, ALDOC, APC, APLP2, APOD, AQP4, ARHGAP5, ARL6IP1, ASPH, ATP1A2, ATP1B2, ATP5F1A, ATP5F1B, ATP5F1C, ATP5F1E, ATP5MF, ATP5MJ, ATP5PF, B2M, BAALC, BBS2, CADM1, CALM1, CALM2, CANX, CCNI, CD63, CHN1, CHRDL1, CLDN10, CLU, CNN3, COPS9, COX4I1, COX6A1, COX6B1, COX7B, COX7C, CPE, CRYAB, CSRP1, CST3, CXCL14, DAD1, DAZAP2, DBI, DDAH1, DDX17, DKK3, DPYSL2, DST, DTNA, DYNLL1, EDNRB, EEF1A1, EGR1, EID1, EIF1, EIF4A2, EIF4G2, EMC7, EPHX1, ESD, ETNPPL, EZR, F3, FAM107A, FAM171B, FEZ1, FGFR2, FOS, FTH1, FTL, GABARAP, GABARAPL2, GAPDH, GATM, GFAP, GJA1, GJB6, GLUD1, GLUD2, GLUL, GNAS, GPM6A, GPM6B, GPR37L1, GPRC5B, GRAMD2B, H3-3B, HACD3, HADHB, HEPN1, HOPX, HSD17B12, HSD17B4, HSP90AA1, HSP90AB1, HSP90B1, HSPA5, HSPA8, HSPE1, HTRA1, IDI1, IGFBP7, ITM2B, ITM2C, KCNJ10, LAMP2, LAPTM4A, LDHB, LRIG1, MACF1, MAT2A, MBP, MGST1, MPC1, MRFAP1, MSMO1, MT3, MYL6, NACA, NCAN, NDRG2, NDUFA1, NDUFB2, NDUFB9, NGRN, NOL7, NRCAM, NTM, NTRK2, NUCLEOLIN, OMG, OST4, PAQR8, PARK7, PCDH9, PCDHGC3, PEA15, PEBP1, PFDN5, PGAM1, PLEKHB1, PLP1, PLPP3, PMP2, PMP22, PON2, PPP1R3C, PPP2CB, PRDX1, PRDX6, PREX2, PRNP, PRXL2A, PSAP, PSAT1, PTGDS, PTN, PTPRZ1, RAB7A, RANBP3L, RHOA, RHOB, RHOBTB3, RIDA, RPL11, RPL15, RPL19, RPL23, RPL27, RPL30, RPL31, RPL35A, RPL37A, RPL38, RPL41, RPL5, RPLP2, RPS11, RPS12, RPS13, RPS14, RPS15A, RPS20, RPS24, RPS25, RPS4X, RPS6, RPS8, RTN3, RTN4, S100A1, S100A13, S100B, SARAF, SAT1, SCD, SCD5, SCG3, SCRG1, SELENOK, SERINC1, SERPINE2, SLC1A2, SLC1A3, SLC1A4, SLC25A3, SLC25A5, SLC39A12, SLC4A4, SLC6A1, SLCO1C1, SOD1, SOX9, SPARCL1, SPON1, SPTBN1, SRI, SRP14, STOM, SYT11, TCEAL4, TIMP3, TJP1, TMBIM6, TMEM47, TMOD2, TP53BP2, TPP1, TPT1, TSPAN7, TUBA1A, TUBA1B, TUBB2B, UBB, UBC, UBL5, UQCRC2, UQCRH, VIM, YWHAE
Column: 401_2024_2694_MOESM13_ESM.xlsx-GSVA_gene_signatures-Biermann_J_et_al_9

Genes (41): A2M, AMIGO2, ASPG, B2M, C4B, CD44, CHI3L1, CP, CRISPLD2, CXCL1, CXCL10, ENDOU, FBLN5, FKBP5, GBP2, GBP3, GFAP, GGTA1, GSR, HSPB1, HSPB6, IER3, IFITM3, IRGM, LCN2, NEK6, OLFM1, OSMR, PSMB8, S1PR3, SERPING1, SLC22A4, SLC39A14, SORBS1, SRGN, STEAP4, SULF2, TAPBP, TIMP1, TSPAN4, VIM
Column: 401_2024_2694_MOESM13_ESM.xlsx-GSVA_gene_signatures-Unnamed_44

Genes (47): AKAP12, ANXA2, ANXA3, ASNS, ASPG, B3GNT5, CCN2, CD109, CD14, CD44, CLCF1, CP, CXCL10, EMP1, FLNC, GADD45B, GALNT15, GAP43, GCNT2, GDF15, GFAP, HMGA1, HMOX1, HSPB1, ICAM1, IGFBP3, KLF5, LCN2, LGALS3, OSMR, PTGS2, PTX3, S100A10, S1PR3, SBNO2, SLC10A6, SPHK1, SRXN1, STEAP4, TENM2, TGM1, TIMP1, TM4SF1, TNFRSF12A, TUBB6, VGF, VIM
Column: 401_2024_2694_MOESM13_ESM.xlsx-GSVA_gene_signatures-Unnamed_45

Genes (598): AAK1, ABCC5, ACAP2, ACSL1, ACSL3, ADAM17, ADAR, AFF1, AFF4, AFG2A, AGFG1, AKAP10, AKAP13, AKAP9, AMPD2, ANKHD1, ANKRD11, ANKRD12, ANKRD17, ANKRD22, ANKRD44, ANKS1A, AOAH, AP2A2, AP3B1, APOL6, ARAP1, ARB2A, ARHGAP12, ARHGAP15, ARHGAP18, ARHGAP24, ARID1B, ARID2, ARIH1, ARL15, ASB3, ASH1L, ATF6, ATG7, ATM, ATP1B3, ATP8B4, ATRX, ATXN1, AVL9, AXL, AZIN1, BAZ2B, BBX, BCAS3, BIRC6, BMP2K, BNC2, BRAF, BRD10, BTBD9, C1QA, C2CD5, C6orf62, CADM1, CALHM6, CAMK1D, CASS4, CBLB, CCDC91, CCND3, CCNH, CCNY, CD163, CD163L1, CD2AP, CD72, CD86, CDC42SE2, CDKAL1, CELF2, CENPP, CEP350, CERS6, CFD, CHD1, CHKA, CHMP1B, CHST11, CIITA, CLASP1, CLASP2, CLTC, CMIP, CNTRL, COG5, COMMD10, COP1, CPEB3, CPEB4, CPM, CREBBP, CREBL2, CREBRF, CREM, CSGALNACT1, CSNK1G1, CTNNB1, CTNND1, CTTNBP2, CTTNBP2NL, CXCL10, CXCL12, CXCR4, CYRIA, DAB2, DAGLB, DAPK1, DCTN4, DDIT4, DDX17, DENND1A, DENND1B, DIAPH2, DICER1, DIP2A, DIP2B, DISC1, DISP1, DMXL2, DNAAF9, DOCK11, DOCK2, DOCK8, DPYD, DSE, DST, EAF2, EDA, EEIG2, EFR3A, EIF4G3, ELF1, ELF2, ELL2, ELMO1, ENOX2, ENPP2, EPB41L2, EPB41L3, EPS15, EPS8, EPSTI1, ERBIN, EVI5, EXOC4, EXOC6B, F13A1, FAM13A, FAM53B, FAM91A1, FBXL17, FBXL20, FBXW7, FCHO2, FCHSD2, FER, FGD2, FGD4, FGL2, FHIT, FKBP5, FLI1, FMN1, FNBP1, FNDC3A, FOLR2, FOXN2, FOXN3, FOXO3, FOXP1, FRMD4B, FRYL, GAB1, GAB2, GASK1B, GBP1, GBP4, GIMAP5, GNA13, GNAQ, GNG2, GOLGB1, GPR155, GPR183, GPR82, GPRIN3, GRAMD2B, GRK2, GRK3, GSAP, HDAC8, HEATR5B, HELZ, HERC1, HERPUD1, HIPK2, HIPK3, HLA-C, HLA-DOA, HLA-DPB1, HLA-DQA1, HLA-DQA2, HLA-DQB1, HLA-DQB2, HLA-DRB1, HLA-F, HNRNPH1, IFI27, IFI44L, IFIT2, IFIT3, IFITM2, IFITM3, IGF1, IL13RA1, IL15, IL1RAP, IL6ST, IMMP2L, INPP4A, INPP5D, IQGAP1, IQGAP2, IRAK3, IRF2BP2, IRS2, ITFG1, ITGB5, ITPR2, ITSN1, JAK2, JARID2, JMJD1C, KANSL1, KAT6A, KCNMA1, KCTD12, KDM4C, KIF13B, KIF16B, KIF1B, KLF7, KLF9, KLHL5, KLHL6, KMT2C, KMT2E, LDLRAD4, LENG8, LGALS3BP, LRBA, LRMDA, LRRK2, LYVE1, MAF, MAML2, MAML3, MAN1A1, MAN2A1, MANBA, MAP2K1, MAP3K5, MAP3K8, MARCKS, MBNL1, MBNL2, MCTP1, MED13L, MEF2A, MEGF9, MERTK, MGAT5, MIS18BP1, MITF, MKLN1, MON2, MPEG1, MRC1, MRTFA, MS4A4A, MS4A4E, MS4A6A, MS4A7, MT-ATP6, MT-ND1, MT-ND2, MT-ND3, MT-ND4, MT2A, MTSS1, MVB12B, MYCBP2, MYO5A, N4BP2L1, N4BP2L2, NAALADL2, NAMPT, NCOA2, NCOA3, NCOA4, NEK7, NET1, NFIA, NHSL1, NIPBL, NLK, NLRP3, NOTCH2, NR3C1, NR4A3, NRIP1, NRP1, NSF, NUP214, NUP58, OGFRL1, OPA1, OSBPL1A, OSBPL3, OTULINL, PABPC4, PAG1, PAN3, PAPOLG, PARP14, PBX3, PCCA, PCNX1, PDE3B, PDE4B, PDGFB, PDGFC, PDK3, PDK4, PDS5A, PEAK1, PECAM1, PELI1, PER1, PHACTR1, PHF21A, PHIP, PHKB, PIAS1, PICALM, PIK3C2A, PIK3R1, PIK3R5, PIKFYVE, PIP4K2A, PKN2, PLAAT4, PLCL1, PLCL2, PLXND1, PML, PNISR, POGZ, POU2F1, PPARD, PPM1B, PPM1L, PPP1CB, PPP2R5C, PREX1, PRIM2, PRKAG2, PRKCE, PRRC2B, PSD3, PSME4, PSTPIP2, PTEN, PTK2B, PTPRG, PTPRJ, PUM2, QKI, QTMAN, RAB20, RAB31, RAB8B, RABGAP1L, RANBP2, RAPGEF1, RAPGEF6, RASA1, RB1, RBM39, RBM47, RBM5, RBMS1, RBMS3, RBPJ, RCAN1, RCSD1, RERE, RFX3, RGL1, RGS2, RHOBTB3, RIC1, RILPL2, RNASE1, RNASE6, RNF115, RNF144B, RNF213, ROCK1, RPS29, RPS6KC1, RREB1, RUFY3, SAMD9L, SAMHD1, SAMSN1, SAT1, SBF2, SCAPER, SDC3, SDK1, SEC14L1, SELENOP, SENP7, SERPING1, SESN1, SETX, SFMBT2, SGK3, SGMS1, SGPL1, SH2B3, SH3BP5, SIAH2, SIDT1, SIGLEC1, SIK2, SIK3, SIPA1L1, SLA, SLC12A7, SLC19A2, SLC1A3, SLC22A23, SLC38A9, SLC40A1, SLC4A7, SLC66A2, SLC8A1, SLC9A9, SLCO2B1, SLMAP, SMAP2, SMARCA2, SMCHD1, SNRNP70, SNX6, SNX8, SNX9, SOS1, SPATS2L, SPG11, SPIDR, SPIN1, SPPL3, SPTLC2, SPTLC3, SRGAP1, SRGAP2, SRGAP2B, SRGAP2C, SRRM2, SSBP2, SSH2, ST3GAL1, ST6GALNAC3, STAB1, STAG1, STAG2, STARD13, STAT1, STAU2, STK17B, SUMF1, SUSD6, SYAP1, SYK, TAMALIN, TANC2, TAOK1, TBC1D1, TBC1D14, TBC1D15, TBC1D16, TBC1D22A, TBC1D4, TBC1D5, TBC1D9, TBL1XR1, TBXAS1, TCF12, TCF4, TCF7L2, TENT2, TET2, TET3, TEX30, TFRC, TGFBI, TGFBR2, THADA, THEMIS2, TIMP2, TLR2, TMCC1, TMEM117, TMEM176B, TMSB10, TNFAIP2, TNFRSF14, TNFRSF21, TNFSF8, TOP1, TPK1, TPT1, TRA2B, TRAK1, TRAPPC9, TRIM14, TRIM22, TRIO, TRIP12, TRPS1, TSC22D3, TTYH3, TUT7, TXNIP, UBA7, UBAC2, UBASH3B, UBE2E2, USP15, USP24, USP32, USP34, USP36, USP4, USP53, USP9X, UTRN, UVRAG, VAMP5, VMP1, VPS13B, VPS13C, WARS1, WASHC1, WASHC2C, WASHC4, WDFY2, WDFY3, WDR45B, WDR70, WIPF1, WWOX, WWP1, XAF1, XPO6, XPR1, XRN1, YAF2, YLPM1, ZBTB16, ZBTB20, ZC3HAV1, ZDHHC14, ZEB2, ZFAND3, ZFAND5, ZFHX3, ZFYVE16, ZMYM2, ZMYND8, ZNF189, ZNF331, ZNF609, ZNF638, ZNF644, ZNF655, ZSWIM6, ZZEF1
Column: 401_2024_2694_MOESM13_ESM.xlsx-GSVA_gene_signatures-Biermann_J_et_al_10

Genes (545): ABI3, ABL2, ACSL1, ACTB, ACTG1, ADAM17, ADGRE2, ADGRG1, AFF4, ALAS1, ALDOA, ALOX5AP, ANKH, ANKRD28, ANXA2, ANXA5, APOC1, APOC2, APOE, ARF4, ARF6, ARID5A, ARID5B, ARPC1B, ARPC2, ARPC4, ATF3, ATL2, ATP13A3, ATP1B3, ATP5F1B, ATP5MC3, ATP6AP1, ATP6V0A1, ATP6V0B, ATP6V0C, ATP6V1F, B3GNT5, B4GALT1, BAG3, BAX, BCAP31, BCAS2, BCL2A1, BCL6, BHLHE40, BHLHE41, BIN1, BRI3, BTBD19, BTG2, C12orf57, C12orf75, C3AR1, CALM1, CALM2, CALR, CAP1, CAPG, CAPZB, CCDC200, CCL2, CCL3, CCL3L1, CCL4, CCL4L2, CCL5, CCNH, CCNL1, CD14, CD276, CD300A, CD58, CD63, CD68, CD69, CD81, CD82, CD83, CD86, CD9, CD99, CDC14B, CDKN1A, CDV3, CEBPA, CEBPB, CEMIP2, CFL1, CH25H, CHCHD2, CHCHD7, CHMP4B, CHSY1, CITED2, CKLF, CLEC7A, CLIC1, CLTA, CLTC, CNBP, CORO1A, COTL1, COX5A, COX6A1, COXFA4, CREM, CRK, CROCC, CSTB, CTSB, CTSD, CTSL, CTSZ, CX3CR1, CXCL16, CXCL8, CYBA, CYC1, DAD1, DBI, DCXR, DDOST, DDX24, DDX3Y, DENND4A, DHRS7, DHX34, DNAJA1, DNAJB1, DNASE2, DSCAM, DUSP1, DUSP2, EEPD1, EFHD2, EGR1, EGR2, EGR3, EHD4, EIF1, EIF4A1, EIF4E, EIF5, ELL2, ELOC, ENG, ENO1, ENSA, ERCC1, ETF1, ETS2, EZR, FABP5, FAM20C, FCER1G, FCGBP, FCGR1A, FCGR2A, FGD4, FKBP1A, FKBP2, FOS, FOSB, FPR1, FSCN1, FTH1, FTL, GADD45B, GAL3ST4, GAPDH, GBP2, GLA, GLDN, GLS, GNA13, GNAS, GNB1, GNG5, GOLGA4, GPCPD1, GPNMB, GPR137B, GPR84, GSDME, GTF3C6, H2AC19, H3-3B, HAMP, HIF1A, HLA-DRA, HM13, HMGN1, HMOX1, HNRNPAB, HNRNPC, HPGDS, HS3ST1, HSP90AA1, HSP90AB1, HSP90B1, HSPA1A, HSPA1B, HSPA5, HSPA8, HSPB1, HSPD1, HSPE1, HSPH1, HTRA1, ICAM1, ID2, IER2, IER3, IER5, IER5L, IFI30, IFITM10, IFRD1, IGSF6, IKZF1, IL17RA, IL1B, IL1RAP, IL1RN, IL6, IL6R, IL6ST, ILF3, INO80, IPCEF1, IRAK2, ITGAV, ITGAX, ITGB2, ITGB5, JDP2, JUN, KCNK13, KDELR2, KDM6B, KIFC3, KLF2, KLF4, KLF6, KLF7, KRT10, LAT2, LCP2, LDHA, LDHB, LGALS1, LILRA2, LILRB4, LIPA, LPAR5, LPCAT2, LPL, LTBR, LYL1, LYN, MAD1L1, MAFF, MAGT1, MANF, MAP2K3, MAP4, MAPKAPK2, MARCKS, MB21D2, MBD4, MCF2L2, MCL1, MCUB, MEPE, MGAT5, MGLL, MGST3, MICOS13, MID1IP1, MIDN, MIF, MKNK1, MMD, MPP1, MSN, MT-ATP6, MT-ATP8, MT-CO1, MT-CO2, MT-CO3, MT-CYB, MT-ND1, MT-ND2, MT-ND3, MT-ND4, MT-ND4L, MT-ND5, MT1X, MYDGF, MYL12B, MYL6, MZT2B, NAMPT, NCK2, NDUFB9, NEDD9, NEU1, NEURL2, NFIL3, NFKB1, NFKBIA, NFKBID, NFKBIZ, NIBAN1, NINJ1, NLRP3, NME1, NME2, NOP10, NR4A1, NR4A2, NR4A3, NRP2, NUCLEOLIN, NUDT4, ODC1, OLFML3, OLR1, ORMDL2, OSM, OSTC, OTOA, OTUD1, P2RX4, P2RY12, P2RY13, P4HB, PABPC1, PADI2, PANX1, PARK7, PARVB, PCBP1, PDIA3, PDIA6, PDPN, PEAK1, PFN1, PGK1, PIM1, PKM, PLA2G4A, PLAU, PLAUR, PLEK, PLEKHO2, PLIN2, PLK3, PMAIP1, PNP, PNPLA8, POLR2A, POLR2L, PPARD, PPARG, PPIB, PPP1CA, PPP1R10, PPP1R15A, PPT1, PRDX1, PRKCA, PSENEN, PSMB6, PSMD8, PTCH2, PTCRA, PTPN1, PTPN6, PTPRJ, RAB1A, RAB20, RAB31, RAB32, RAB5IF, RAB8B, RABGEF1, RAN, RANBP2, RANBP9, RASGEF1B, RASGRP3, RASSF5, RBM3, RCAN1, RCOR1, REEP5, REL, RFX2, RGCC, RGL1, RGS16, RHEB, RHOB, RILPL2, RIN2, RIPK1, RNASE2, RNASEK, RNASET2, RNF168, RNF19B, RPL22L1, RPLP0, RPS2, RUNX1, S100A11, S100A8, S100A9, SCAMP2, SCIN, SDF2L1, SEC13, SERPINA1, SERPINB1, SERPINB9, SERPINE1, SERPINF1, SERTAD1, SGK1, SH2B3, SH3BGRL3, SH3RF3, SIGLEC9, SIK3, SKIL, SLC11A1, SLC16A3, SLC25A19, SLC25A5, SLC2A3, SLC2A5, SLC38A2, SLC39A1, SLC3A2, SLC4A7, SLC7A5, SNCA, SNX8, SNX9, SOCS3, SOCS6, SOD2, SP140, SPATA13, SPCS1, SPP1, SPRED1, SPTLC2, SQSTM1, SRGN, SRSF3, SRSF7, SRSF9, SSPN, SSR4, STAB1, STAT3, STK17A, STK38L, STX11, SUSD1, SYAP1, SYNDIG1, SYNGR2, SYNJ1, SYTL3, TAF10, TAGAP, TALDO1, TATDN2, TCOF1, TEX14, TFRC, TGFB1, TGFBR1, TIMP1, TIPE3, TM2D2, TMBIM6, TMED10, TMED5, TMED9, TMEM107, TMEM119, TMEM156, TMEM9B, TMSB4X, TNF, TNFRSF12A, TNFRSF1B, TOMM5, TPI1, TPM3, TPM4, TPRG1, TPT1, TRA2B, TREM1, TREM2, TRIB1, TSC22D2, TSPO, TTYH3, TUBA1A, TUBA1B, TUBA1C, TUBB, TUBB2A, TUBB4B, TUT7, TXNL4A, UBC, UBE2J1, UBE2W, UCP2, UNC93B1, UQCR11, USP16, USP36, VDAC1, VIM, VPS37B, VSIG4, WDR74, XBP1, YBX1, YWHAG, YWHAH, YWHAZ, ZFP36L1, ZNF267, ZNF33A, ZYX
Column: 401_2024_2694_MOESM13_ESM.xlsx-GSVA_gene_signatures-Biermann_J_et_al_11

Genes (253): A2M, ABHD12, ACYP2, ADAMTS10, AFF1, AIDA, AKAP7, ALOX15B, ANAPC16, ANKRD44, ANKUB1, AOAH, APPL2, ARHGDIB, ARHGEF6, ARID4A, ARL15, ARL5A, ARMC8, ARMH4, ARRDC2, ATAD2, ATM, ATOSA, BCAS3, BICRAL, BTN3A1, C11orf65, C2CD5, CALCOCO2, CARD8, CASP8AP2, CBR4, CCDC146, CCND3, CD302, CD47, CDC40, CDC42SE2, CERS6, CHFR, CHKA, CHPT1, CIITA, CIRBP, CIRSR, CNOT10, CREBL2, CREBRF, CREG1, CSF1R, CSGALNACT1, CTTNBP2NL, CUL5, CYREN, DAPK1, DCAF6, DCP2, DECR1, DEK, DERA, DICER1, DISP1, DMXL2, DNAAF9, DOCK5, DPEP2, DRAM2, EFR3A, ELMO1, EPG5, EXOC1, FAM111A, FAM117B, FBH1, FCHO2, FCHSD2, FGD2, FIG4, FKBP5, FOXN2, FRRS1, FYB1, GALC, GANC, GATAD1, GCC2, GCLC, GPBP1L1, GPR155, GRAMD2B, HERC1, HERC4, HERPUD1, HEXA, HGSNAT, HMGN3, HSD17B4, IFI16, IL10RA, IL15RA, IL18, IL3RA, INPP5D, INTS10, ITPR1, ITSN1, IVD, JADE2, JAK2, KCNMA1, KIAA0513, KLHDC1, KLHL8, KMO, LARP4, LEPROTL1, LONP2, MAN2B1, MAP3K3, MAX, MIS18BP1, MON2, MPZL1, MR1, MS4A6A, MTMR1, N4BP2L2, NAALADL2, NBPF1, NEK11, NHSL1, NIN, NIPBL, NOD1, NT5C2, NT5C3A, NUDT5, OGA, OLFML2B, ORC2, OSBPL11, OSTF1, PAN3, PAPOLA, PARP4, PDE4DIP, PDE5A, PHC3, PHF3, PIAS1, PMS1, PNISR, PPA2, PPARA, PPFIBP2, PPM1B, PPP1R21, PRKCD, PRKD3, PRMT2, PSME4, PTEN, PXN, RAB12, RBL2, RBM26, RBMS3, RCSD1, RDX, RETREG3, RFX3, RHOT1, RNASEH2B, RNF115, RNF13, SAMD9L, SARAF, SEC11A, SEC14L1, SECISBP2L, SERPING1, SESN1, SFMBT1, SGK3, SGMS1, SH3PXD2B, SIGLEC8, SKIC3, SLA, SLC15A2, SLC22A23, SLC25A36, SLC35G2, SLC38A9, SLCO2B1, SMARCA2, SOS1, SOS2, SSH1, SSH2, STARD13, STK24, SUMF1, SYNRG, TAFA2, TATDN3, TBC1D15, TBC1D2B, TBXAS1, TENM4, TENT2, TERF2IP, TFEC, TGFBR2, TLR2, TLR5, TM7SF3, TM9SF2, TMCC1, TMEM140, TMEM51, TNFAIP2, TRAPPC11, TRIM5, TRIM56, TRNAU1AP, TRPC4AP, TTC17, TUT4, TXNIP, UNC13B, USP24, USP3, USP33, UVRAG, VOPP1, WASHC4, WDR11, WDR41, WDR81, WIPF1, XPO1, XPO6, XRCC5, XRN1, YIPF4, ZBTB20, ZC3H6, ZDHHC7, ZNF292, ZNF846, ZNRF2
Column: 401_2024_2694_MOESM13_ESM.xlsx-GSVA_gene_signatures-Biermann_J_et_al_12

Genes (58): ACOT11, ACSBG1, ADHFE1, AGT, ALDH1L1, ALDOC, AQP4, ATP1A2, BMPR1B, CBS, CCDC80, CHRDL1, CLDN10, CTH, CYBRD1, CYP4F2, DIO2, EGFR, ENTPD2, F3, FGFR3, FZD2, GFAP, GJB6, GLDC, GLI3, GRIN2C, HAPLN1, KCNE5, MERTK, MLC1, NHERF1, NTSR2, PAPSS2, PBXIP1, PDK4, PLA2G7, PLCD4, PPP1R3C, PPP1R3G, PRODH, RFX4, SLC14A1, SLC15A2, SLC1A2, SLC1A3, SLC25A18, SLC39A12, SLC4A4, SLC7A10, SLC7A2, SOX9, TLCD1, TLR3, TMEM47, TNC, TTPA, VCAM1
Column: 401_2024_2694_MOESM13_ESM.xlsx-GSVA_gene_signatures-MSigDB

Genes (38): ADAMTS4, BCAS1, CLDN11, CPM, ELOVL7, ENPP6, ERBB3, EVI2A, FA2H, GAL3ST1, GALNT6, GJB1, GPR17, GPR62, GSN, HAPLN2, IL23A, LGI3, MAG, MAL, MBP, MOBP, MOG, PDLIM2, PLA2G4A, PLEKHH1, PLP1, PLXNB3, PPP1R14A, PRKCQ, RFFL, SEMA3D, SFT2D1, SGK2, SRPK3, TF, TSPAN2, UGT8
Column: 401_2024_2694_MOESM13_ESM.xlsx-GSVA_gene_signatures-Unnamed_50

Genes (80): ASPH, BCL11A, C1QTNF4, CACNA1B, CALB1, CAMK2B, CAMK4, CBLN1, CCK, CDH8, CLSTN2, CNKSR2, CRH, CXADR, CYB561, DLX1, EFNA3, ELAVL2, ENO2, EPHA7, GABRA1, GABRA5, GABRG2, GAP43, GDA, GLRA2, GPR88, GRP, HPCA, HS3ST2, HS6ST2, HTR2C, ICA1L, ICAM5, KCNC2, KCNF1, KCNQ2, L1CAM, LPL, MAL2, MEF2C, MYO5B, MYT1L, NAPB, NEFL, NELL1, NEUROD6, NPAS4, NPTX1, NRG3, NTS, PCSK2, PGM2L1, PLCXD3, PRDM8, RGS4, RHOV, SATB2, SCG2, SLA, SLC12A5, SLC17A6, SLC6A7, SNAP25, SOSTDC1, SST, SSTR2, STMN2, STX1A, SV2B, SYT1, SYT4, TMEM130, TRHDE, TTC9, TTR, UNC13A, VGF, VIP, VSNL1
Column: 401_2024_2694_MOESM13_ESM.xlsx-GSVA_gene_signatures-Unnamed_51

Genes (56): ADD2, ALCAM, BEX1, BEX2, CALM2, CAMK2A, CAMK2B, CHGB, CHN1, CHST1, CLSTN3, CPLX1, CX3CL1, CYFIP2, DISP2, DPP6, EGR1, FAIM2, FBXW5, FLYWCH1, GABARAPL1, GAP43, GPR162, GRIA2, GRIA3, GRIA4, GRIN2B, JAKMIP1, KIFC2, LHX9, LRP11, MADD, MAP2K1, MAP2K4, MYO5A, NAPB, NDFIP1, NDRG4, NEFL, NSG2, PACSIN1, PRKACA, PRKAR1B, PTPRN, REPS2, RTN1, RYR2, SH3GL2, SLC22A17, SMARCA2, SNAP25, SNRPN, SYP, SYT1, UCHL1, YWHAG
Column: 401_2024_2694_MOESM13_ESM.xlsx-GSVA_gene_signatures-Unnamed_52

Genes (32): ALDOC, APOE, AQP4, ATP1A2, ATP1A4, BCAN, C1QA, CD63, CLDN5, CLU, CST3, DBI, EMX2, GFAP, GLDC, GLUL, GPR37L1, GSN, ID3, ITGAM, ITGB5, MAGI1, MATN4, MFGE8, MLPH, MT1A, PLA2G7, PRDX6, SOX8, SPARC, SPARCL1, STAB1
Column: 401_2024_2694_MOESM13_ESM.xlsx-GSVA_gene_signatures-Unnamed_53

Genes (59): ABCA2, ACTC1, ANLN, APOD, ARHGEF10, ARRDC3, CA2, CD81, CLIC4, CNTN2, CRYAB, CSRP1, DAAM2, EEF2, FA2H, FABP5, FRMD4B, GATM, GJB1, GJE1, GLTP, GPR37, GSN, HCN2, HMGCS1, LMTK1, MAG, MAL, MAP2K6, MBP, MCAM, MOBP, MOG, MTRR, NDRG1, NPC1, NRBP2, OLIG1, OLIG2, OMG, PACS2, PCYT2, PEX2, PLEKHB1, PLEKHG3, PTGDS, QDPR, QKI, RNF13, S100A16, SCD, SERINC5, SERPINB1, SOX10, SYT11, TALDO1, TMEM63A, TSPAN2, TTYH2
Column: 401_2024_2694_MOESM13_ESM.xlsx-GSVA_gene_signatures-Unnamed_54

Genes (28): CCL5, CCR7, CD14, CD40, CD68, CD80, CD86, CSF1R, CXCL10, CXCL11, CXCL9, FCGR1A, HLA-DRA, HLA-DRB1, IDO1, IL12B, IL1A, IL1B, IL23A, IL6, IRF1, IRF5, KYNU, LY75, MARCO, NOS2, PTPRC, TNF
Column: 401_2024_2694_MOESM13_ESM.xlsx-GSVA_gene_signatures-Unnamed_55

Paper: PMC10884227 (part 4 of 6)
